Paper: PMC9824924
Gene lists read by software from the paper's tables and supplementary files (Rummagene). Names were converted to human gene symbols, whatever the organism studied; row order is not kept.

Column: 13321_2022_672_MOESM2_ESM.xlsx-Supp_Table_13-Unnamed_2
Caption: the Papyrus dataset are available in Additional file 4 and parameters in Additional file **2**  Additional file 2. Tables S1–S13
Genes (30): ACVR1 AURKB AURKC CAMK1 CDC42BPA CDC42BPB CDK19 CSNK1A1 CSNK1D CSNK1G1 CSNK1G3 MAP4K5 MAPK11 MAPK12 MAPK13 MAPK14 PRKAA1 PRKAA2 PRKACB PRKACG PRKCH PRKCI PRKCQ PRKCZ PRKD3 PRKG1 PRKG2 RPS6KB1 TAOK1 TNK2
